Paper: PMC11359759
Source: Rummagene, which extracts columns of genes from supplementary tables. Genes are given as human symbols even where the study used another organism, and not in the table's order.

Column: polymers-16-02341.nxml-Table_2-Unnamed_0
Genes (5): TFPI, TEAD1, F8, NAA10, MAG
